Paper: PMC4634375
Gene lists read by software from the paper's tables and supplementary files (Rummagene). Names were converted to human gene symbols, whatever the organism studied; row order is not kept.

Column: supp_ddv376_ddv376supp_tables.xlsx-Supp_Table_S2-Unnamed_1; supp_ddv376_ddv376supp_tables.xlsx-Supp_Table_S3-Unnamed_2
Caption: Supplementary Data
Genes (20): ANKRD13A, COL12A1, EPPK1, FBXL17, GET3, KCNV2, LCT, MGA, MKS1, PEPD, PMEL, PML, PSD4, PTEN, RUNDC3A, SLC52A1, SLC5A9, TENT2, VAPB, VPS53

Column: ddv376.nxml--Gene
Caption: of the 20 validated de novo mutation carrying genes, PTEN, VAPB, ASNA1, PML and VPS5**3**  Scores from the STRING protein–protein analysis restricted to Homo sapiensPTENSYNJ1PINK1LRRK2PARK2SNCAVAPBVPS13CPMLASNA1VPS53
Genes (11): GET3, LRRK2, PINK1, PML, PRKN, PTEN, SNCA, SYNJ1, VAPB, VPS13C, VPS53
